Paper: PMC7058806
Gene lists read by software from the paper's tables and supplementary files (Rummagene). Names were converted to human gene symbols, whatever the organism studied; row order is not kept.

Column: Table_3.xlsx-II6-CDS_Exon
Caption: to calculate log2 copy ratios across the genome for each sample based on controls (**Supplementary Table 3**)  Click here for additional data file
Genes (8): SUPT20H C4A C9 C12orf57 C3 C5 PLAC8 C6

Column: Table_3.xlsx-III6-CDS_Exon
Caption: to calculate log2 copy ratios across the genome for each sample based on controls (**Supplementary Table 3**)  Click here for additional data file
Genes (7): C7 SUPT20H C12orf57 C5 C2 C6 C4A

Column: Table_3.xlsx-II2-CDS_Exon
Caption: to calculate log2 copy ratios across the genome for each sample based on controls (**Supplementary Table 3**)  Click here for additional data file
Genes (8): PLAC8 C2 SUPT20H C9 C12orf57 C6 C4A C5
